Paper: PMC10816158
Gene lists read by software from the paper's tables and supplementary files (Rummagene). Names were converted to human gene symbols, whatever the organism studied; row order is not kept.

Column: ijms-25-01132.nxml-Table_4-Gene
Genes (15): TGFB1, PTEN, RASA1, MEF2C, RUNX2, IL6, MYH7B, CTNNB1, GHRL, RELA, TNF, LEP, AKT1, TBP, PPARG
